Source: Rummagene, which extracts columns of genes from supplementary tables. Genes are given as human symbols even where the study used another organism, and not in the table's order.

Genes (6): ANKS1B, CFHR4, CFHR5, HFE, MECP2, STAT4
Column: pone.0206683.s007.docx-0-CNV_1
Caption: within the interval of CNV, and revealed CNVs overlapping 8/153 genes in SLE group (**S2 Table**)  Description of copy number variation identified in systemic lupus erythematosus (SLE) patients overlapping genes with functional relevance to SLE.(DOCX)  Click here for additional data file

Paper: PMC6261406
